Paper: PMC11287000
Gene lists read by software from the paper's tables and supplementary files (Rummagene). Names were converted to human gene symbols, whatever the organism studied; row order is not kept.

Column: main.nxml-Table_6-Gene_Name
Genes (27): HEY2 GAPDH ALCAM JAG1 NRP2 RPS18 ACTB RUNX1 GLI2 LGR6 PTCH1 LGR5 FOXC1 HHIP HEYL PTCH2 TBX1 LEF1 NCAM1 FZD2 MYC GLI1 HEY1 HES1 JAG2 TCF7L1 LHX2
